Source: Rummagene, which extracts columns of genes from supplementary tables. Genes are given as human symbols even where the study used another organism, and not in the table's order.

Genes (7): BAX, BCL2, CASP3, PPIA, PTGS1, PTGS2, TNF
Column: animals-12-00707.nxml--Gene
Caption: Scientific, Pleasanton, CA, USA in 10 µL reaction volume and the primers listed in **Table 1**  Primers used for qRT-PCRPTGS1PTGS2TNF-aIL-1BBAXBCL2CASP3PPIA

Paper: PMC8944594
